Paper: PMC10164134
Source: Rummagene, which extracts columns of genes from supplementary tables. Genes are given as human symbols even where the study used another organism, and not in the table's order.

Column: 41467_2023_38378_MOESM4_ESM.xlsx-Sheet1-Unnamed_5
Caption: somatic mutations, we performed whole-exome sequencing on tumor-normal pairs of 50 GCT patients aged 0–**1**  Supplementary Data 1
Genes (51): TET1, PTEN, KMT2B, GLI2, BRCA2, JMJD1C, EP400, CHD6, DNMT3A, EP300, CHD2, BMPR1B, NRAS, ATR, NF1, ATM, SRCAP, FAT2, KMT2A, EGFR, POLQ, MTOR, CHD8, KIT, ROS1, TCF7L2, NOTCH1, FAT3, CBL, KMT2C, SETD1A, FAT1, LRP5, KRAS, FAT4, INO80, ARID1A, BRD9, CREBBP, KMT2D, NCOR1, APC, PTCH1, SETD1B, NOTCH2, POLE, PRKDC, CTNNB1, MSH6, TET2, CHD9

Column: 41467_2023_38378_MOESM5_ESM.xlsx-Table_S7-Unnamed_20; 41467_2023_38378_MOESM5_ESM.xlsx-Table_S7-Unnamed_30
Caption: in our study and by other groups, such as 1p gain, 6q loss and 1**2**  Supplementary Data 2
Genes (36): ABCC4, GRM1, IGBP1, FRY, TAOK1, NAALAD2, ALG9, SH3D19, SLC6A16, GRAMD1B, SEC16A, TRA2A, BTBD8, WDR89, SMARCA2, KIF26B, SYNE3, GREB1, SBNO1, RAB3C, PARG, DCTN3, UTY, MED13L, CD53, PRPF8, PARD3, TMEM106A, MBNL2, VPS13B, AQP5, PRDM1, E2F6, SYNE1, EPSTI1, RABGGTA
